Source: Rummagene, which extracts columns of genes from supplementary tables. Genes are given as human symbols even where the study used another organism, and not in the table's order.

Genes (13): ANPEP, C5AR1, CD14, CD33, CD69, CD9, CEACAM8, ENPP3, FUT4, IL3RA, MME, PTGDR2, SELL
Column: mmc2.docx-2-Marker

Paper: PMC12701675
